Paper: PMC10864729
Source: Rummagene, which extracts columns of genes from supplementary tables. Genes are given as human symbols even where the study used another organism, and not in the table's order.

Column: CNR2-7-e1933-s001.docx-1-mRNAa
Genes (20): DEPDC1, RGR, CHRNE, WFDC10B, PPEF2, CA14, IGFBPL1, RRH, GNAT1, GATA4, SHOX2, CLUL1, NEIL3, SP9, RHO, CKAP2L, NDC80, MNX1, ESRRB, KIF20A
